Gene lists read by software from the paper's tables and supplementary files (Rummagene). Names were converted to human gene symbols, whatever the organism studied; row order is not kept.

Genes (8): ATM, BRCA1, BRCA2, ERCC1, PTEN, SPOP, TP53, TUBB3
Column: main.nxml--Biomarker

Paper: PMC6357690
